Paper: PMC5558910 (part 1 of 2)
Gene lists read by software from the paper's tables and supplementary files (Rummagene). Names were converted to human gene symbols, whatever the organism studied; row order is not kept.

Column: supp_061556.117_Supplemental_Table_S3.xls-half-life_fold_changes-Gene_Symbol
Caption: Supplemental Material
Genes (1207): CHD2, RAPGEF2, RBM22, CDC25A, MRPS30, INO80, RBM5, CLIP1, ZNF281, ABRAXAS2, BRD7, BRAP, ASB8, GNA12, KIF21A, PUSL1, CBX8, BASP1, HOXC10, PTP4A1, TIPARP, SPTBN1, RAD23B, CDC5L, FBXW11, IER5L, C1orf52, PHF20, RAB8A, OVCA2, DHX8, PPTC7, MED1, RSRC2, PMEPA1, PRCC, DLX1, HOXC13, MAD2L1BP, PPAN, OXSR1, CCN2, PRKAB1, FIRRM, PPP1R12A, TMEM37, HMOX1, ANKHD1, N4BP3, GSE1, GNAI2, NR4A2, CEBPD, RPL39L, GEMIN6, GADD45A, JUNB, MCU, TUBB4B, ATP5MK, OSBP, ZCCHC8, RNF216, NET1, PIGC, TJP1, TRAM2, TOE1, ACTR8, DHX32, POLR3A, CAMSAP2, FAM43A, UPF2, CSNK2A2, CDKN1B, SS18L2, CDKN2AIP, ASB6, CLK3, TMEM203, RTL6, DDX28, ARIH1, TAOK3, DNAJA2, YWHAG, SESN2, C15orf61, ATF4, ZBTB33, DCAF12, RBM27, TXNRD1, PHF23, CCN1, PLCL2, DSP, RNF113A, MRPL14, NTMT1, KLF4, ZFAND5, PMP22, HOXA11, FLAD1, CHRAC1, TMEM11, PPP1R10, CDC34, GOSR1, YJU2, TIMM22, MKNK2, PNRC1, ID2, PPP1R8, MAP1S, SDHAF1, TSC22D1, ATF7, RRP8, UBE2D2, IER5, SNUPN, TMEM39A, PPP4R1, THAP11, LRRC61, MPHOSPH10, DUSP14, DNAJC14, SYNPO, EPOP, QSER1, PPP1R15B, F8A1, EDF1, DEDD, HEY1, KDM3B, IGF2BP1, EGLN1, PLEKHA2, RAB9A, R3HCC1, ZMIZ1, TOR4A, HMGCR, PTP4A2, CCNF, C11orf24, KLF13, EXT1, MANSC1, PDCD10, RNF166, DUSP16, NOPCHAP1, POLR2J, ZC3H18, RGS2, GATAD2A, H1-0, RNF2, EPC1, CTBP2, PITX1, BCL7B, MAP2K4, UBE2G1, PPP1R9B, SKI, PPARG, CITED2, RCL1, GPATCH3, TRIM11, SIK2, PRICKLE3, KNOP1, ACTG1, CPTP, PTMA, PDS5A, E2F3, TMEM184C, SH3BP5L, KCTD10, NELFA, TEAD4, SOCS3, RNF19B, NIFK, MED9, MARCKS, SPRY2, NEU3, NDUFV3, ZRANB1, DNAJC5, ALKBH7, CDKN1A, EXO1, SEPHS2, TLNRD1, TLX3, CREBBP, DLGAP4, PBX1, SACK1G, USP22, CRCP, TRIM27, URGCP, PCBP1, SLC25A19, MRPL10, GPR37, MOB2, SURF6, HSPA14, SIAH2, IRF2BP1, C6orf47, BUB1B, ISG20L2, VANGL1, HSPA5, COA7, NIPA2, IL4R, PDCL, ATRIP, E2F6, PPP2R2A, SPECC1, JUN, IWS1, PLK1, ZCCHC14, EXOSC6, SLC38A1, MAK16, TCF19, ERRFI1, SETDB1, TERF2, MRPL47, KANSL1, APEX1, TES, ATG5, ANKRD54, PIM3, DHX33, LDLR, TMUB1, BSG, FASTKD5, PSMG2, PABIR1, TNFRSF1A, WDR82, AURKA, NUP62, IRS2, PHRF1, LEO1, ZC3HAV1, FADD, KIF11, TGIF1, ARL8A, LENG1, TUBB3, NOB1, TLE3, SLC66A1, PAGR1, ZBTB35, FBXL5, DTWD1, NFE2L2, ZMYM3, CDKN2C, KLHDC10, ITPRIP, MIEF1, SOWAHC, RCC1, ABHD17B, FLYWCH2, CNOT8, OXLD1, SERTAD4, CHTF8, NINJ1, GEMIN4, AKAP1, HES1, EGFR, SRSF9, SLC35C1, FYN, BFAR, RABGAP1, CHSY1, OGFR, ID1, SRXN1, AXIN1, CSNK1A1, OXNAD1, CAB39, CCDC6, UBXN7, PIM1, RRP1B, CBX4, CDK7, H2AX, TBCC, HNRNPDL, DUSP6, BOLA1, TASOR2, ARL4D, OTUD7B, RNF168, ABL1, RPUSD1, C1orf35, GNA11, KIF23, ARHGAP10, RNF139, FANCE, PLEKHG3, TRMO, WDR43, RNPS1, MRPS2, NEIL3, ADM, SLC38A2, PPRC1, FEM1A, CNP, KDM3A, CDYL2, EED, NCOA5, MED17, CCDC43, GINS3, SCNM1, GATA2, RND3, KLF9, RHNO1, FBXW2, DIDO1, CXCR4, SP3, MTSS2, WIPF2, ZNF562, CCDC174, DCLRE1B, PRDM4, SP1, TMEM187, TRIB1, JMJD4, HRH1, HEG1, ELF4, PTPA, TINF2, B3GNT2, MYADM, HSD17B7, PLPP3, GORASP2, ID3, KCNJ12, WEE1, DOK1, LRP6, ZNF7, SNAI2, BMPR1A, GSK3B, NCBP2AS2, SAP30, UBTF, ZZZ3, SRRM1, NCS1, KEAP1, BRF2, ALKBH1, SF3B1, WDR74, SIX2, EMC8, MRM3, SRF, ZNF639, QRSL1, MYO10, TFAP2A, TMEM250, KCMF1, RBM15B, AKAP10, CDCA5, FIP1L1, ETS2, PRPF8, AIRIM, TTK, MSH6, AHNAK, DHX57, IFRD1, CLIC1, SMIM13, CBX2, MAGEF1, GGNBP2, VAPB, POLR1F, ANKRD17, ASCC2, MEPCE, NGDN, EAF1, SFN, HSPA1B, USP38, ALKBH5, PIAS1, YDJC, SOX4, MND1, SMAD2, MCAT, EPHB4, ZNF581, TANK, BAHD1, DEPDC7, MOB3B, DCAF6, KDM5B, COIL, BANP, ZNF830, JOSD1, NDUFC2-KCTD14, MCL1, RP9, GNL2, GCLC, GNA13, FAT1, MOSPD1, AP1G1, KDM5A, SLC7A5, IRF2BP2, KCTD20, TEX2, OBI1, SMURF2, PTCD1, ARHGAP21, CENPO, POLR3B, CCDC71, POLR2D, KLHL21, ZDHHC5, CHERP, ZCCHC3, NANS, NCOR1, NOA1, SAP30BP, YY1, SINHCAF, YTHDF3, USP7, GRAMD1B, MRM2, DHX16, USP54, STAMBPL1, SLC7A1, INTS5, DUSP4, LRRC1, UQCC4, ZNF410, ILRUN, GUCD1, AGAP3, CDT1, UBTD2, CCDC12, ST7, UBE2R2, PHAF1, NOL12, UBASH3B, ZFP36L2, RASSF8, OXSM, TPX2, IFI16, RPL28, BMP2, ZBTB7A, DIABLO, FAM120AOS, SUMO3, NXT1, CDK12, KLF6, WWC1, MYCBP2, ARNT2, TBC1D20, PAFAH1B2, SMNDC1, FOXC1, ALDH1B1, PREP, SPTY2D1, PET117, ZNF263, IPPK, KRAS, RAB14, CDK8, DUSP2, ZXDB, CSRNP1, DDX50, FBXO45, TPRA1, PROSER2, TMEM248, ANAPC1, HJURP, DUSP1, RPRM, SPINDOC, UBE2J2, MRFAP1L1, SUV39H1, CLPX, RDH14, GPATCH2, TXNL1, CCNT1, GNE, PTPN9, EIF5, PRUNE1, EIF5A, USP1, TADA1, PRKCD, PIP4K2B, NUP88, NUP50, GPBP1, RTN4IP1, NFKB1, CCNA2, ELOA, SCO2, HAPSTR1, RBM7, RNF26, CTDSP2, SEMA4C, ZNF24, TOP3A, ZBED1, MID1IP1, ZNF232, SCAF4, DNMBP, MTMR12, POP7, UBE2O, MAP3K5, SIK1, TRMT112, ROR2, PPWD1, BRIX1, ADNP, FOXC2, NR4A1, SAV1, HIF1AN, NAT10, CDYL, NSD1, CAPRIN1, PPP1R18, THUMPD3, FBL, ST3GAL2, DPF2, PDE4D, GTF2IRD1, ING3, RMND5A, CENPB, ING2, DHRS7B, PTRH2, THUMPD1, FBH1, NUP153, FOXJ3, SLC37A3, MEIS1, RPL3, RNF114, NUDT4, PHC2, RBM38, TTC4, UTP25, RNF34, PHLDA3, DUSP7, ACVR1B, ELK1, BEGAIN, EXOSC9, TBP, TRIM47, PARP2, SAC3D1, TCF12, SPECC1L, URB2, RAB10, MAP3K14, ZC3H4, AREL1, NFKBIA, TOPORS, ARF6, CSNK2A1, ZNF282, ZFP36L1, FBXO28, BTBD3, RPRD2, PHF5A, PIAS4, RAB11FIP5, NCK1, BRPF1, GPSM2, PRKAR2A, STX3, SRSF8, TSC22D3, HDHD3, MIOS, WDR53, TRIP10, P2RY6, NECAP1, RRS1, CCNE1, PDK4, RIPK2, CDCA2, CTNND1, MFF, DCBLD1, ZNF787, GLCE, CLK1, ZNF740, MAPKAPK2, KDM2A, SACK1D, AGPAT1, SIRT1, ZNF692, IDH3A, TAF5L, SNAP47, TMPO, SMN2, NUAK2, TRIM33, STAU1, YTHDF2, VGLL4, VCF1, LATS2, BOD1, MTPAP, TTLL4, KIAA1671, EFNA1, KATNA1, SLMAP, TMBIM1, MSX1, ZNF593, JUND, MED18, STK24, BTG2, UBL4A, PUM2, SLC25A25, MED13, HPS6, BCAR1, DDX10, TMEM115, PITHD1, MAX, JMJD6, C3orf38, FJX1, FOXK1, ZSWIM6, UBE3A, SMAD6, PEX11B, CRTC3, TNRC18, NR2F1, TRIM65, AOPEP, RNF220, WDCP, ITPRID2, GCNT2, ERF, UBB, AMMECR1L, ZBED5, C8orf76, SNX33, PRPF4, NFX1, SDE2, HNRNPF, MORC2, C5orf22, DUSP5, PPM1D, DAB2IP, PPP4R3A, RHOB, AKIRIN2, EHMT1, DENND5B, POLR1B, THAP12, PPP3R1, NCAPD2, CCDC77, SKP2, GOPC, MARK3, SVIL, PTPN14, NFIL3, LARP1, SLC61A1, RITA1, CDC42EP4, BTG1, FOXK2, ZNF574, DAGLB, TSSC4, BCL9L, TXNDC11, PPP1R15A, SGMS1, PLK2, KRT10, CAAP1, ZNF706, NOTCH2, PHLDA1, SLC25A3, TMEM186, KDM2B, TRIM24, SRRD, ARHGEF3, ZBTB11, TRIM26, TBL1X, FBXL3, GLG1, KITLG, RNF25, PRRC1, MTRFR, FIBP, BHLHE40, DTX3L, GORAB, RPS3A, NIP7, CHAC1, NIF3L1, NR2F6, TSKU, FOSL2, PUM1, ZNFX1, GAS1, CANT1, ZNF672, GADD45B, ACBD3, HIKESHI, PDE8A, TRIM21, ASB13, DTL, TBK1, ELP3, CUL1, POLDIP3, ERC1, NOAZFP, BCL10, LARP4B, MED26, DDIT3, KANSL2, DUSP11, TP53BP2, AVL9, NUDT2, MISP, MRPL32, CTTNBP2NL, CDV3, DYNC1LI1, AAR2, DDX20, WTAP, ANAPC13, PALMD, UCK2, UBN1, USP10, DDX6, HEXIM1, PCGF6, PRRC2C, FAM53B, ABHD6, DLX2, PPP4R2, L3MBTL2, SOCS6, ZNF687, BAG3, ZC3H3, TBX3, BCL2L1, EGFLAM, KBTBD4, GCC1, NACC2, CENPN, GOLGA5, LEMD3, CITED4, STX5, BIN1, PRMT2IP, SRA1, C6orf136, HSPA1A, TENT5C, GTF2B, FEM1B, DENND5A, EVA1C, TBC1D10B, B4GALT5, ZNF317, ZNF622, PRMT6, PPP1R3C, TASOR, TSPAN14, HMG20A, KXD1, MGAT2, SLC30A1, SH2D4A, STX6, KDM4A, DKK1, ZBTB2, INTS6, ADAT3, MYC, TSPYL1, SERTAD1, NOCT, IER3, INTS12, CCDC127, ATXN1L, ABTB2, ZNF770, PDE10A, WDR33, PUS3, DDIT4, BCL3, ANKRD37, TNS4, RHOV, HIRA, TRPM2, HMGXB4, MAP7D1, AVPI1, CDC42SE1, ADPRS, LGR4, IREB2, ZNF274, COMMD5, AGPAT3, THAP4, RNF145, SLC71A1, JAG1, RNF4, SRSF2, TRIM16, NEDD9, TFIP11, UHRF1, IVNS1ABP, SERTAD3, TRIB3, NLE1, CHAMP1, CEBPB, EP300, SMIM15, CCNB1, NUSAP1, SDC3, MEF2D, LUC7L3, WAPL, AMOTL1, GATAD2B, ARHGEF7, SSBP3, SNRNP40, GEMIN5, QTRT2, TYW1, RCAN1, SRSF10, TIMM9, NSA2, PI4KB, C19orf47, PXDC1, CTCF, MIDN, PAF1, CHST3, C11orf86, CGGBP1, AFF4, TGS1, CYP1B1, PKDCC, PELO, DLST, WAC, CDC42EP1, ADAR, IRX3, KLHL9, TUSC1, ENO1, IP6K1, COASY, YTHDF1, MYH9, RPP25, CDC42EP2, BRD2, SLC35E1, ATL2, DMD, CLP1, STAG2, RFWD3, NHERF1, KBTBD2, INTS15, CEBPG, MTF2, MSL1, RHOG, RCOR1, SPOP, ICE1, DNAJB1, MUL1, APEX2, NRBF2, RIPK1, LRRC42, KAT7, CKAP5, HNRNPA0, PYM1, AKAP13, PHAX, POGK, RNF185, PIK3R4, ETV5, SIRT7, SFMBT1, SRPK2, TAB2, GRWD1, DYRK2, SHOC2, MBD4, BAMBI, CDR2, SUPT7L, BAZ1A, THADA, RAB20, KLF10, NFKBIL1, POLR1G, RABEP1, TRIM8, ANKHD1-EIF4EBP3, THAP7, SAP130, XBP1, PAFAH1B1, ITPKB, XPO7, TACC2, ABHD17C, TNFAIP3, FASTKD3, FRAT2, YAE1, ZFYVE21, LMO4, CCDC85B, EFNA4, RAB35, SART3, LHFPL2, TFAP2C, SMAD4, KLF5, HPCAL1, PDCD7, LSM6, FHL2, CNOT2, NKRF, DCTN4, NUP93, HSPA8, IMP3, UBC, KNSTRN, CDK2AP2, FAM53C, ASXL2, BRPF3, BYSL, IRF2BPL, EIF2AK3, NBPF20, SET, CDCA8, ZNF768, VPS18, SH3PXD2B, AMD1, SGK1, COPB1, RIMOC1, UBAP1, SQLE, PDCD2L, LRCH3, GOLPH3, RPTOR, RNF103, RPP30, GNAI3, NOL10, UBE2H, BAZ1B, PPFIA1, ZNF609, PCDH7, BUD13, NPY4R, RSPRY1, CHRNA9, KIAA0040, TMEM70, NOP16, COX10, CDK9, KAT5, RIOX1, ATG101, IL6, DR1, RBBP5, SPPL3, ADCY9, FOSL1, ZNF592, DBR1, USP47, AFAP1, RUNDC1, TOB1, ST3GAL1, ARHGEF5, ETV3, MLLT1, GNPAT, ARRDC2, AEN, SMG8, LSM12, COP1, RBM39, LPCAT1, TFG, THBS1, IER2, AMOTL2, SIPA1L2, QRICH1, ZMYND19, UVRAG, MTA2, E4F1, IRF1, SLC25A44, KRT18, PSMD5, KIF13A, AQR, BCAR3, ATMIN, GTF3C4, CNOT1, HERPUD1, NAB2, UBR5, CSTF1, MON1A, HBP1, NAA60, MON1B, TNFAIP8, STAM, VIRMA, DCAF1, FZR1, XPO6

Column: supp_061556.117_Supplemental_Table_S2.xls-S_knockdown-Gene_Symbol
Caption: Supplemental Material
Genes (1410): ZNF574, IPPK, BCL7B, GEMIN4, E2F3, CDKN2C, HIF1AN, MTPAP, SMAD4, DTNBP1, EHMT1, BAHD1, UVRAG, CDKN2AIP, PPTC7, UBB, ATG5, GMEB2, AKAP10, GCLC, RNF113A, RNPS1, USP54, ABHD17C, BRF2, C15orf61, SPPL3, SLBP, PUS3, NCOA5, BRPF1, ZNF410, CHRNA9, NRBF2, RABEP1, NOA1, DOK1, DYRK2, TMPO, SMIM15, NIF3L1, TMEM203, CBX4, DCAF12, PIP4K2A, PPP1R12A, TTC4, LRRC8A, RSL1D1, PDCL, ZNF317, ZFP36L2, ZRANB1, CHTF8, SH3PXD2B, GSE1, RDH14, AMMECR1L, CTDSP2, PDCD10, JUNB, EVA1C, ZMIZ1, DHRS7B, NECAP1, STX3, PTPN14, CDKN2B, RHOG, TENT5C, SDC1, FBXW2, BAG3, MED18, SERTAD4, ZC3HAV1, PLOD1, TOR4A, VOPP1, CSNK2A2, SLC25A44, ZNF672, WEE1, MTMR12, TPRA1, ZCCHC3, TRIP10, FAM53C, ATG101, RNF2, SYNPO, ZFAND5, C1orf52, FBL, PIP4K2B, ANAPC13, NUP62, CCNE1, QTRT2, HIKESHI, TMEM186, UQCC2, BUB1B, HMGCR, PPWD1, AREL1, AMOTL1, TANK, E4F1, DNAJB2, FBXO11, GPATCH3, KLF4, ZC3H18, UPF2, LRCH3, AGPAT1, IWS1, ETS2, MOB2, ALKBH7, RAVER1, WAPL, OBI1, DAXX, RNF19B, TLNRD1, ZNF274, ELP3, FOSL2, DDX20, BCL3, SINHCAF, PEX11B, HBP1, RABEPK, SIRT7, RIMOC1, DCTN4, TMEM39A, SLC7A5, ZNF7, ZNF687, HK2, YTHDF3, NUAK2, AKIRIN2, PMP22, PCGF6, ZNF212, LRRC61, WDCP, EMC6, ZMYM3, PARP12, TUT1, RBM27, TRIM33, ZNF281, DUSP5, R3HCC1, MRPL32, EIF5, PSRC1, SERTAD1, SACK1G, SRA1, CDK2AP1, DPF2, IRS2, HSPA1A, SRXN1, C8orf76, TNRC6A, MED1, MRPS2, TMBIM1, PREP, CLPX, ERF, IRF2BP1, MBD4, ERC1, GNA13, PER1, BSG, DCLRE1B, CDC42EP1, CBX8, PRRC1, NCK1, CENPB, DLX1, SMARCA2, TRIM26, TMEM115, DTWD1, ARHGEF7, ATL2, MON1B, MRPL10, SMN2, ZBTB7B, SH2D4A, CGGBP1, RPRM, CDK7, NSD1, ST3GAL1, DIABLO, TINCR, C11orf24, UBXN7, SQLE, NR2F6, PIM1, ARIH1, LDLRAP1, POLR3A, ETV5, TIPARP, MISP, DCP1A, MYCBP2, PRMT5, ZNF706, DR1, ST7, MCAT, ABTB2, ACBD3, LSM6, TAB2, SMOC1, YJU2, RAB35, LHFPL2, PSMD5, TRIM24, CAAP1, CPTP, KITLG, HAPSTR1, RNF145, LPCAT1, PLEKHA2, INSIG1, TFAP2C, DHX33, PTMA, KDM3A, PHLDA3, TERF2, PARD3, RCAN1, ANKRD54, PRMT6, SRRM1, PI4KB, MND1, LMO4, RFWD3, KANSL2, RHOB, DIP2B, ZBTB38, SMG8, RTL6, ZFYVE21, F8A1, GEMIN5, DUSP7, HSD17B7, CHST3, UHRF2, SLC61A1, NDUFV3, CSTF1, ZC3H4, EFNA1, DDX59, C19orf47, TMEM37, RPP30, KIAA0040, CEBPB, GCC1, KLF3, IER2, TEX10, MTF2, STAU1, MAP1S, TINF2, SOCS3, TOPBP1, VIRMA, ROR2, NFE2L2, DLX2, IRF2BPL, SRPK2, GPRC5C, EXOC8, HNRNPF, PHF5A, LSM12, NUP153, BASP1, SNRNP40, LATS2, CREB3L2, CDC42EP2, QRSL1, EXOSC9, AMD1, OTULIN, GGNBP2, RPL39L, NOL12, LIMCH1, KCNJ12, TUSC1, OGFR, ELK1, NXN, FAM53B, LEO1, DDIT4, TTK, HNRNPUL1, PRUNE1, ERRFI1, KRT18, ZNF593, EDF1, ITPRID2, WIPF2, KLHL9, DEDD, NUP50, RAD23B, SORBS2, GSK3A, NAT10, TCF19, POLR1F, ZNF639, PDE8A, RITA1, SESN2, NELFA, BAG2, KNSTRN, MACF1, DUSP6, STAM, TYW1, EIF4H, TMEM250, SP1, BOD1, YY1AP1, NCS1, FSAF1, SNUPN, JUN, CCDC137, HIRA, TRIB1, KDM3B, NSA2, EDEM1, FIBP, CHCHD4, FBXW11, SURF6, DENND5B, CHRAC1, AEN, EIF4E, GOLGA5, MTA2, SRSF8, EIF5A, GAPVD1, EPHB4, RCC2, UBE2H, RP9, NOB1, IRF1, LSM14A, ARHGEF3, PARG, PIAS4, PUM1, STX6, IGF2BP1, PTK2, IER5, BYSL, RPRD2, PITX1, EXOSC6, KLHL21, CLP1, MTRFR, HRH1, VGLL4, LRRC47, SIAH1, MFF, ZDHHC5, KATNA1, PCNA, AP1G1, ALG2, CLCN3, KDM5B, UBE2D2, EED, UGCG, ABL1, SLC25A33, MAPKAPK2, TSC22D3, BTG2, TNFAIP8, TPX2, UBE2G1, BCL9L, GNE, ARL14EP, CCN1, NEIL3, UBE2O, RNF139, SPOP, KLF9, PDE3A, NPY4R, CDYL2, OTUD7B, EXO1, WDR33, ZNF232, WAC, PTRH2, ITPKB, FAT1, RALA, RPS6KA1, RPUSD1, SPECC1L, CAMSAP2, THADA, CCDC127, CDIP1, CDT1, FIP1L1, GRB2, USP7, CITED2, RBM39, KIAA1671, MSL1, PPP4R1, KIF21A, POLR1H, RGS2, PET117, ZZZ3, ALKBH5, CCNB1, FLYWCH2, COX10, COG8, TACC2, CENPN, HEXIM1, PPP4R3A, CKAP2, UBTF, CENPO, CYB5R3, COASY, ING2, SRSF9, DHX32, CCNT1, ZXDB, SLC30A1, MEIS1, PPP1R18, H1-0, EIF1B, DTL, PHAX, CCDC6, TSPAN14, ID1, PLK1, SNAP47, TMEM184C, CDC5L, HOXC13, CUL1, SETDB1, JMJD4, PAGR1, DUSP4, VPS18, METTL13, ZNF581, RBM15B, SNRNP35, CEBPD, CCDC174, JOSD1, URGCP, SMARCD1, UBR5, HSPA14, ZC3H11A, SNX33, TTI1, SCO2, SIK2, PAFAH1B1, HDHD3, GAS1, PANX1, NOPCHAP1, SMAD2, ZNF664, CNOT9, C11orf68, ID2, RAB8A, CANT1, NANS, WDR82, H2AX, TOE1, MKNK2, NACC2, CSNK2A1, ITPRIP, PDCD2L, KLF5, UBC, PHLDA1, MYH9, TSC22D1, CEBPG, USP22, GBF1, HOXC10, AAR2, B4GALT5, MRFAP1L1, LGR4, PITPNB, MTDH, SCAF4, GCNT2, EPC1, CHSY1, PPAN, MAGEF1, RNF34, TNFRSF1A, NUP98, BAG5, CDKN1B, SOCS6, MAP2K3, GPATCH2, FASN, NCOA6, RBM7, TXNRD1, POLR2J, SRSF3, SDC3, PPP1R9B, BRD7, SRRD, DENND1A, EFNA4, SMAD6, BRD2, THAP12, DLST, SAP30BP, PLCL2, UCK2, PPP1R10, VANGL1, MYADM, PPP3R1, OXSR1, GPSM2, POLR2D, SKI, INTS6, TBC1D20, KDM5A, MED13, COMMD5, ZMYND19, SRF, SIRT1, ZNF622, TMEM187, BCL10, TUBB4B, DUSP14, EIF2AK3, GNPAT, PIGC, OSBP, CCDC71, TUSC2, ALDH1B1, TNFAIP3, SF3B1, C3orf38, DHX57, IFI16, ZBTB35, QNG1, RAB20, TAF5L, MUL1, BMP2, SPINDOC, MOB3B, SIX2, CRK, SIK1, CCDC77, PRKCD, CLIC1, SURF2, STARD7, GRAMD1B, TIMM8B, CITED4, C1orf174, LRRC42, PLPP3, RAB10, HSPA5, SMURF2, MYC, EP300, ORC5, UBE2E3, SHOC2, PRPF8, HPCAL1, ACTG1, SRSF10, LUC7L3, TOP3A, CDC25A, HSPA1B, PSMG2, IFRD1, ZNF692, TRIM65, MARCKS, RBM22, PHC2, KLHDC10, PPP4R2, CCDC85B, TRIB3, PLK2, MAP3K14, MRPL47, PROSER2, DNAJB1, ZCCHC8, CBX2, THAP4, SDE2, IVNS1ABP, KIF23, CTTNBP2NL, FHL2, MEF2D, DNAJC14, ZNF740, POGK, RNF26, UBE2K, GATAD2B, GOSR1, FOXC1, USP47, CAB39, RABGAP1, GNAI2, AHNAK, IER5L, ANAPC1, PMEPA1, SAP130, DUSP11, DPCD, AGAP3, TSKU, DSP, CHD2, RANBP9, MID1IP1, MED10, ATF4, CDK12, IST1, POLR1B, TMUB1, MORC2, FBXO45, MED13L, ARL4D, SLMAP, JUND, ZNF768, MSX1, CYP1B1, AKAP1, NXT1, GNL2, IRX3, TUBB3, OXLD1, FZR1, SDHAF1, ACVR1B, NR4A2, FLAD1, NINJ1, MRPL14, PAQR4, SFMBT1, SIAH2, RND3, FRAT2, CDC34, SMIM13, DLGAP4, VAPB, P2RY6, TLE3, NHERF1, KRAS, DDX10, BRPF3, NIPA2, HDDC3, PPP2R2A, ATXN1L, GTF2IRD1, ZNF562, MGAT2, KLF13, RUNDC1, FYN, SF3B4, C1orf35, MON1A, FOSL1, SLC66A1, ASXL2, ATRIP, BAZ1B, SUV39H1, BRAP, ARNT2, SLC37A3, HNRNPDL, CDYL, CEBPZ, LARP4B, LARP4, DHX8, SIPA1L2, DENND5A, RBMX, NUDT4, PRCC, NTMT1, L3MBTL2, TBC1D10B, NACC1, TXNDC11, KIF13A, CDCA8, TMEM70, NR2F1, GMPS, NOAZFP, POLDIP3, VCF1, INTS12, FIRRM, ASB13, CRCP, PDRG1, FEM1B, CGAS, NFIL3, BAK1, ZBTB33, GTF3C4, RNF185, PALMD, POP7, TOPORS, ZSWIM6, TRIM16, GUCD1, PARP2, SLC7A1, RCC1, KBTBD4, FBXL5, DYNC1LI1, TRIM8, UTP25, PRKAB1, COP1, TRMO, KLF6, THUMPD1, ZNF263, PPRC1, MAK16, NOCT, ZBTB2, HERPUD1, YAE1, STK24, KDM2B, AQR, SLC35C1, KEAP1, RTCB, MAX, PNRC1, PRICKLE3, SSBP3, PUM2, C6orf47, AGO2, RBM38, FOXK1, TTLL4, DUSP1, MRM2, PIM3, ACTR5, FAM43A, TRIM27, PLEKHG3, SP3, TASOR, BTBD3, INTS15, IP6K1, RAPGEF2, PQBP1, HPS6, ASB8, GADD45B, SEC61A1, CXCR4, SNAI2, YTHDF2, NIFK, RBBP5, CDCA2, GNA11, MIDN, ZNF787, ELF4, GCN1, ELOF1, MCL1, EOLA2, ZNF609, BFAR, WDR53, PPM1D, MRM3, TFG, ISG20L2, GORAB, SMNDC1, UBXN6, TEAD4, LENG1, YY1, CTU2, PTP4A1, DEPDC7, GNAI3, USP38, RRS1, ETV3, AFAP1, MYO10, UBR4, CSRP1, PDS5A, PPP1R15A, SOX13, DDX28, TCF12, BANP, IL1RAP, NAA60, PSMG4, ABRAXAS2, PELO, WTAP, NGDN, YWHAH, MIEF1, MAD2L1BP, PABIR1, MANSC1, PPARG, SAC3D1, TRAPPC3, SLC20A1, DKK1, DHX16, SAP30, RBM4, GPR107, UHRF1, USP1, MLLT1, FBXO28, SLC38A2, DDX50, ANKHD1, JAG1, CREBBP, CTCF, HOXA11, AOPEP, CNOT8, AFF4, NUDT2, STX5, IL6, ZNF830, MPHOSPH10, PAF1, AKAP13, COIL, ILRUN, FOXC2, CCND1, APOL2, RRP8, SS18L2, PDE10A, ATF7, RNF25, IER3, RPTOR, MAP3K5, APEX2, GATA2, DCAF1, TLX3, FBH1, CCNA2, KLF10, ANKRD17, PRPF4, MTSS2, POLH, ADPRS, POLR3B, CTBP2, DDX6, COMMD9, SMARCE1, PIAS1, UMPS, SLC25A19, RPS3A, ADAR, UBQLN2, ZBED5, ZNFX1, C11orf86, AXIN1, NCBP2AS2, NKRF, ICE1, SEMA4C, CCDC43, NBPF20, BNIP1, CSRNP1, TJP1, NAB2, ASCC2, UBL4A, TBCC, RERE, FASTKD5, ZNF770, KCTD10, GORASP2, FJX1, BAZ1A, GLG1, ABT1, HJURP, RTF1, TRIM11, SLC71A1, NFX1, EGFLAM, TGS1, CDR2, EGLN1, THAP11, KAT5, PLIN2, CTNND1, SPECC1, ASB6, TNRC18, FANCE, CNP, THUMPD3, MAP2K4, RIPK1, PHF23, BUD13, XPO6, SAV1, MAP7D1, IDH3A, ENO1, HMGXB4, TXNL1, ING3, CDKN1A, DTX3L, TAOK3, TFIP11, PRRC2C, PXDC1, STAMBPL1, SPTY2D1, STAG2, GRWD1, DCAF6, C6orf136, ATP5MK, SERTAD3, GSK3B, RBM10, SSR2, NAV1, CHAC1, TSPYL1, KNOP1, UBE3A, ZNF592, HES1, TEX2, SUPT7L, PTPA, CHERP, TADA1, DGCR8, LRRC1, CDK9, NR4A1, DIDO1, SACK1D, RNF220, BOLA1, PKDCC, OSER1, XPO7, CLK1, DAP, CCN2, ARHGAP10, GFER, SART3, CLK3, FOXK2, CNOT2, AIRIM, RAB9A, LRP6, FEM1A, CAPRIN1, GON4L, TSSC4, PHAF1, ANKHD1-EIF4EBP3, GLCE, GEMIN6, BRIX1, MEPCE, INTS5, BCAR1, TOB1, JMJD6, ATF1, SPTBN1, SKP2, MED9, APEX1, SPRY2, HSPA8, MRPS30, FAM120AOS, PDCD7, SVIL, ANKRD37, BHLHE40, PPP1R8, RRP1B, PPFIA1, ARL8A, ADCY9, BAMBI, SEPHS2, CNOT1, NUP88, ENSA, OXNAD1, POLR1G, AVL9, ARFIP2, ACTR8, NFKB1, TNS4, SOX4, PCBP1, ID3, SOWAHC, IMP3, PTP4A2, ABHD6, MCU, TMEM167B, PIK3R4, IRF2BP2, HMOX1, RMND5A, RIOX1, EMC8, KCMF1, HMG20A, MBD2, FADD, TBC1D4, CHAMP1, WDR43, NOL10, DMD, RPL28, SGK1, IREB2, NOTCH2, PHRF1, TBK1, ARHGEF5, CDC42SE1, TES, SCNM1, SGMS1, PPP1R15B, RNF4, USP10, RAD51C, TEDC1, LARP1, EPOP, CLIP1, ZBTB7A, SRSF2, GTF2B, SET, TMEM185B, DBR1, QRICH1, ADNP, MED17, PRDM4, GADD45A, RSPRY1, ELOA, SUMO3, ZNF282, XBP1, ZBTB11, AMOTL2, GINS3, GPR37, DUSP2, UBAP1, ATMIN, DDIT3, RSRC2, HEY1, KDM2A, RNF168, FASTKD3, TIMM9, PRRC2A, C5orf22, ARPC2, YDJC, CDK2AP2, PITHD1, NFKBIA, HEG1, TMEM11, CDK8, FTO, PDE4D, ARRDC2, KAT7, COA7, SLC25A25, CDV3, ZFP36L1, CKAP5, SMUG1, NFKBIL1, KRT10, CCNF, GATAD2A, NEDD9, TASOR2, NEU3, HPDL, IL4R, UBN1, ZBED1, ST3GAL2, ZNF24, AURKA, AVPI1, FOXJ3, CDC42EP4, GOLPH3, TCERG1, TRIM47, GPBP1, PRMT2IP, CDCA5, BCL2L1, RASSF8, RHNO1, KANSL1, MELK, EXT1, YTHDF1, RPP25, ADAT3, UBE2J2, BMPR1A, PIP4K2C, AGPAT3, RCOR1, C6orf62, OVCA2, DNMBP, RAB12, LEMD3, BTG1, TMEM60, FBXL3, QSER1, KXD1, DCBLD1, NCOR1, YWHAG, EZR, MAP3K11, BCAR3, PTPN9, PBX1, TRPM2, RNF103, B3GNT2, RBM48, RAB14, TMEM248, PTCD1, KCTD20, RIOK1, TBX3, RIPK2, WWC1, UBTD2, THAP7, SLC38A1, TFAP2A, PAFAH1B2, DUSP16, COPB1, UBASH3B, MOSPD1, ALKBH1, RHOV, TRAM2, ZCCHC14, MARK3, E2F6, ZC3H3, RNF216, URB2, ADM, UQCC4, TUBA4A, EAF1, TP53BP2, METTL16, ARHGAP21, PHF20, UBE2R2, GNA12, TBL1X, TBP, LDLR, SH3BP5L, DAGLB, RPL3, WDR74, CSNK1A1, DNAJC5, SFN, EGFR, PDK4, N4BP3, PYM1, WDR48, MSH6, NCAPD2, EIF2AK4, PUSL1, RAB11FIP5, CCDC12, CUL3, RNF166, RBM5, SYS1, BEGAIN, PPP1R3C, NUDT3, FBXO7, DCTN5, ARF6, RNF114, PCDH7, TRIM21, MED26, NIP7, MPV17L2, BIN1, TGIF1, DAB2IP, HNRNPA0, DNAJA2, NME6, NLE1, RCL1, GOPC, CRTC3, NET1, RTN4IP1, KIF11, MIOS, NDUFC2-KCTD14, ABHD17B, PRKAR2A, INO80, NOP16, MIS12, SLC25A3, KBTBD2, TIMM22, THBS1, OXSM, NUP93, KDM4A, SLC35E1, TRMT112, NUSAP1
